Source: Rummagene, which extracts columns of genes from supplementary tables. Genes are given as human symbols even where the study used another organism, and not in the table's order.

Genes (6): ABAT, SLC16A1, SLC6A1, OXCT1, HMGCL, BDH2
Column: biosensors-12-00839.nxml--Metabolic_Enzymes
Caption: to metabolic activities (BDH2, ABAT, HMGCL, OXCT1, SLC6A1, and SLC16A1), which are described in **Table 1**  Metabolic enzymes and transporters considered for qPCR analysisBDH2ABATHMGCLOXCT1TransportersSLC6A1SLC16A1

Paper: PMC9599592
